Gene lists read by software from the paper's tables and supplementary files (Rummagene). Names were converted to human gene symbols, whatever the organism studied; row order is not kept.

Genes (13): STC1, WIF1, MUC16, PGR, ACTB, FST, MUC1, ESR1, FOXA2, H3-3A, ANGPTL1, YWHAZ, IGFBP2
Column: 12015_2022_Article_10410.nxml--Gene
Caption: The sequences of commercially synthesized primers (Microsynth, Balgach, Switzerland) applied are listed in Table **2**  Primers used for RT-qPCRYWHAZACTBH3F3AESR1PGRMUC16MUC1STC1ANGPTL1WIF1FSTFOXA2IGFBP2

Paper: PMC9622560
